Paper: PMC9784234
Source: Rummagene, which extracts columns of genes from supplementary tables. Genes are given as human symbols even where the study used another organism, and not in the table's order.

Column: pharmaceuticals-15-01486.nxml--Receptor
Caption: predicted cavities from the docking simulation of o,p’-DDE for different CYPs are shown in **Table 1**  Vina scores and cavity information of the docking simulation pose for CYPs and o,p’-DDExCYP11A1CYP11B1CYP21A2CYP19A1CYP17A1
Genes (5): CYP19A1 CYP21A2 CYP11A1 CYP17A1 CYP11B1
